Paper: PMC6059694
Source: Rummagene, which extracts columns of genes from supplementary tables. Genes are given as human symbols even where the study used another organism, and not in the table's order.

Column: mmr-18-01-0639.nxml--Gene
Caption: (13). The genomic location and functional characteristics of these AD-associated genes are provided in **Table I**  Genes which increase the risk of ADCASS4CELF1FERMT2HLA-DRB5INPP5DMEF2CNME8PTK2BSORL1ZCWPW1SLC24A4CLUPICALMCR1BIN1ABCA7EPHA1CD2AP
Genes (18): ABCA7, BIN1, CASS4, CD2AP, CELF1, CLU, CR1, EPHA1, FERMT2, HLA-DRB5, INPP5D, MEF2C, NME8, PICALM, PTK2B, SLC24A4, SORL1, ZCWPW1
